Paper: PMC6065024
Source: Rummagene, which extracts columns of genes from supplementary tables. Genes are given as human symbols even where the study used another organism, and not in the table's order.

Column: pnas.201800455.nxml--Gene
Caption: multiple testing corrections for 10 independent tests (nine candidate genes and the MSTN gene) (**Table 1**)  Association of candidate genes with racing performance in WhippetsADRB1ASIC3TRPM3UTRNRYR3ABLIM3ROBO1CDH15KCNQ5MSTN
Genes (10): UTRN, ADRB1, MSTN, KCNQ5, RYR3, CDH15, ROBO1, ASIC3, ABLIM3, TRPM3
